Gene lists read by software from the paper's tables and supplementary files (Rummagene). Names were converted to human gene symbols, whatever the organism studied; row order is not kept.

Genes (8): ALDH1A1 CD24 CD44 NANOG POU5F1 PROM1 SOX2 STAT3
Column: fonc-07-00112.nxml--Markers
Caption: a result of epigenetic or genetic alterations to these resident tissue stem cells (55, 9**1**)  Markers for cancer stem cells (CSCs) in oral cavity squamous cell carcinoma (OCSCC)OCT4NANOGSOX2STAT3CD44CD24CD133Musashi-1ALDH1Components of the RAS

Paper: PMC5454033
